Paper: PMC3465532 (part 5 of 7)
Gene lists read by software from the paper's tables and supplementary files (Rummagene). Names were converted to human gene symbols, whatever the organism studied; row order is not kept.

Column: NIHMS393293-supplement-3.xls-total_set_Deletions-1p36_13
Genes (145): AADACL3 AADACL4 ACTL8 AGMAT AGTRAP AKR7A2 AKR7A3 AKR7L ALDH4A1 ALPL ANGPTL7 ARHGEF10L ARHGEF19 ATP13A2 C1QA C1QB C1QC CAMK2N1 CAPZB CASP9 CASZ1 CDA CDC42 CELA2A CELA2B CELA3A CELA3B CFAP107 CIROZ CLCN6 CLCNKA CLCNKB CORT CPLANE2 CROCC CTRC DDI2 DDOST DFFA DHRS3 DISP3 DNAJC16 DRAXIN ECE1 EFHD2 EIF4G3 EMC1 EPHA2 EPHA8 EXOSC10 FAM131C FAM43B FBLIM1 FBXO2 FBXO42 FBXO44 FBXO6 FHAD1 HNRNPCL1 HP1BP3 HSPB7 HSPG2 HTR6 IFFO2 IGSF21 KAZN KIAA2013 KIF17 KLHDC7A LDLRAD2 MAD2L2 MASP2 MFAP2 MFN2 MICOS10 MIIP MRTO4 MTHFR MTOR MUL1 NBL1 NBPF1 NBPF3 NECAP2 NPPA NPPB OTUD3 PADI1 PADI2 PADI3 PADI4 PADI6 PAX7 PDPN PEX14 PGD PINK1 PLA2G2A PLA2G2C PLA2G2D PLA2G2E PLA2G2F PLA2G5 PLEKHM2 PLOD1 PRAMEF1 PRAMEF10 PRAMEF11 PRAMEF12 PRAMEF13 PRAMEF17 PRAMEF2 PRAMEF22 PRAMEF4 PRAMEF6 PRDM2 RAP1GAP RCC2 RNF186 SDHB SH2D5 SLC25A34 SLC66A1 SPATA21 SPEN SRARP SRM SZRD1 TARDBP TAS1R2 TMCO4 TMEM51 TMEM82 TNFRSF1B TNFRSF8 UBIAD1 UBR4 UBXN10 UQCRHL USP48 VPS13D VWA5B1 WNT4 ZBTB17 ZBTB40

Column: NIHMS393293-supplement-3.xls-total_set_Deletions-19p13_3
Genes (9): ATP5F1D CBARP CIRBP EFNA2 FAM174C GPX4 MIDN SBNO2 STK11

Column: NIHMS393293-supplement-3.xls-total_set_Deletions-2q37_3
Genes (73): ACKR3 AGAP1 AGXT ANKMY1 ANO7 AQP12A AQP12B ARL4C ASB1 ASB18 ATG4B BOK CAPN10 COL6A3 COPS8 COPS9 D2HGDH DRC11 DTYMK DUSP28 ESPNL FARP2 GAL3ST2 GBX2 GPC1 GPR35 HDAC4 HDLBP HES6 HJURP IFT54 ILKAP ING5 KIF1A KLHL30 LRRFIP1 MAB21L4 MLPH MTERF4 NDUFA10 NEU4 OR6B2 OR6B3 OTOS PASK PDCD1 PER2 PPP1R7 PRLH PRR21 RAB17 RAMP1 RBM44 RNPEPL1 RTP5 SCLY SH3BP4 SNED1 SPP2 STK25 THAP4 TRPM8 TWIST2 UBE2F UGT1A1 UGT1A10 UGT1A3 UGT1A4 UGT1A5 UGT1A6 UGT1A7 UGT1A8 UGT1A9

Column: NIHMS393293-supplement-3.xls-total_set_Deletions-4q35_2
Genes (37): ACSL1 ANKRD37 CASP3 CCDC110 CDKN2AIP CENPU CFAP96 CFAP97 CLDN22 CYP4V2 DCTD ENPP6 F11 FAM149A FAT1 FRG1 FRG2 HELT ING2 IRF2 KLKB1 LRP2BP MTNR1A PDLIM3 PRIMPOL RWDD4 SLC25A4 SNX25 SORBS2 STOX2 TLR3 TRAPPC11 TRIML1 TRIML2 UFSP2 WWC2 ZFP42

Column: NIHMS393293-supplement-3.xls-total_set_Deletions-11q25
Genes (11): ACAD8 B3GAT1 GLB1L2 GLB1L3 IGSF9B JAM3 NCAPD3 OPCML SPATA19 THYN1 VPS26B

Column: NIHMS393293-supplement-3.xls-total_set_Deletions-3p21_31
Genes (131): ABHD14A ABHD14B ACY1 ALAS1 AMIGO3 AMT APEH ARIH2 ATRIP BAP1 BSN C3orf18 C3orf62 CACNA2D2 CAMKV CAMP CCDC51 CCDC71 CDC25A CDHR4 CELSR3 CISH COL7A1 CYB561D2 DAG1 DALRD3 DCAF1 DCP1A DNAH1 DOCK3 DUSP7 FBXW12 GLT8D1 GLYCTK GMPPB GNAI2 GNAT1 GNL3 GPR62 GPX1 GRM2 HEMK1 HYAL1 HYAL2 HYAL3 IFRD2 IHO1 IMPDH2 INKA1 IP6K1 IP6K2 IQCF1 IQCF2 IQCF3 IQCF5 IQCF6 ITIH1 ITIH3 ITIH4 KLHDC8B LAMB2 LSMEM2 MANF MAPKAPK3 MON1A MST1 MST1R MUSTN1 NCKIPSD NDUFAF3 NEK4 NICN1 NISCH NME6 NPRL2 NT5DC2 P4HTM PARP3 PBRM1 PCBP4 PFKFB4 PHF7 PLXNB1 POC1A PPM1M PRKAR2A PRKCD QRICH1 RAD54L2 RASSF1 RBM15B RBM5 RBM6 RFT1 RHOA RNF123 RPL29 RRP9 SEMA3B SEMA3F SEMA3G SFMBT1 SHISA5 SLC25A20 SLC26A6 SLC38A3 SPCS1 SPINK8 STAB1 STIMATE TCTA TEX264 TKT TLR9 TMA7 TMEM115 TMEM89 TNNC1 TRAIP TREX1 TUSC2 TWF2 UBA7 UCN2 UQCRC1 USP19 USP4 WDR6 WDR82 ZMYND10 ZNF589

Column: NIHMS393293-supplement-3.xls-total_set_Deletions-5q11_2
Genes (9): ACTBL2 ANKRD55 DDX4 GPBP1 IL31RA IL6ST MAP3K1 MIER3 SETD9

Column: NIHMS393293-supplement-3.xls-total_set_Deletions-11p15_5
Genes (81): ANO9 AP2A2 ASCL2 B4GALNT4 BET1L BRSK2 C11orf21 CARS1 CD151 CD81 CDHR5 CDKN1C CEND1 CHID1 CIMAP1A CRACR2B CTSD DEAF1 DRD4 DUSP8 EPS8L2 GATD1 HRAS IFITM1 IFITM2 IFITM3 IFITM5 IGF2 INS INS-IGF2 IRF7 KCNQ1 KRTAP5-1 KRTAP5-2 KRTAP5-3 KRTAP5-4 KRTAP5-5 KRTAP5-6 LMNTD2 LRRC56 LSP1 MOB2 MRGPRE MRGPRG MRPL23 MUC2 MUC5B MUC6 NAP1L4 NLRP6 OSBPL5 PGGHG PHLDA2 PHRF1 PIDD1 PKP3 PNPLA2 POLR2L PSMD13 PTDSS2 RASSF7 RIC8A RNH1 RPLP2 SCGB1C1 SCT SIGIRR SIRT3 SLC25A22 SLC67A1 SYT8 TALDO1 TH TMEM80 TNNI2 TNNT3 TOLLIP TRPM5 TSPAN32 TSPAN4 TSSC4

Column: NIHMS393293-supplement-3.xls-total_set_Deletions-14q24_3
Genes (129): ABCD4 ACOT1 ACOT2 ACOT4 ACOT6 ACTN1 ACYP1 ADAM20 ADAM21 ADCK1 AHSA1 ALDH6A1 ALKBH1 ANGEL1 AREL1 ARG2 ATP6V1D BATF BBOF1 CCDC177 CCDC196 CEP128 CHURC1 CIPC COQ6 COX16 DCAF4 DCAF5 DIO2 DLST DNAL1 DPF3 EIF2B2 EIF2S1 ENTPD5 ERG28 ERH ESRRB EXD2 FAM161B FCF1 FLRT2 FLVCR2 FNTB FOS FUT8 GALNT16 GARIN2 GPATCH2L GPHN GPX2 GSTZ1 GTF2A1 HEATR4 IFT43 IRF2BPL ISCA2 ISM2 JDP2 LIN52 LRRC74A LTBP2 MAP3K9 MAX MED6 MIDEAS MLH3 NEK9 NGB NOXRED1 NPC2 NRXN3 NUMB PALS1 PAPLN PCNX1 PGF PIGH PLEK2 PLEKHD1 PLEKHH1 PNMA1 POMT2 PROX2 PSEN1 PTGR2 RAB15 RAD51B RBM25 RDH11 RDH12 RGS6 RIOX1 RPS6KL1 SAMD15 SEL1L SIPA1L1 SLC10A1 SLC39A9 SLC8A3 SLIRP SMOC1 SNW1 SPTLC2 SRSF5 STON2 SUSD6 SYNDIG1L SYNJ2BP TGFB3 TMED10 TMED8 TMEM229B TMEM63C TSHR TTC9 TTLL5 VASH1 VIPAS39 VRTN VSX2 VTI1B YLPM1 ZC2HC1C ZDHHC22 ZFP36L1 ZFYVE1 ZFYVE26 ZNF410

Column: NIHMS393293-supplement-3.xls-total_set_Deletions-17q21_31
Genes (114): AARSD1 ACBD4 ACLY ADAM11 AOC2 AOC3 ARHGAP27 ARL17B ARL4D ASB16 ATP6V0A1 ATXN7L3 BECN1 BRCA1 C1QL1 CAVIN1 CCDC43 CCR10 CD300LG CFAP97D1 CNP CNTD1 CNTNAP1 COA3 COASY CRHR1 DBF4B DCAKD DHX58 DHX8 DNAAF19 DNAJC7 DUSP3 EFTUD2 ETV4 EZH1 FAM171A2 FKBP10 FMNL1 FZD2 G6PC1 G6PC3 GFAP GHDC GJC1 GPATCH8 GRN HCRT HDAC5 HEXIM1 HEXIM2 HIGD1B HROB HSD17B1 HSPB9 IFI35 ITGA2B KANSL1 KAT2A KCNH4 KIF18B KLHL10 KLHL11 LRRC37A LRRC37A2 LSM12 MAP3K14 MAPT MEIOC MEOX1 MLX MPP2 MPP3 NAGLU NAGS NBR1 NKIRAS2 NMT1 NSF NT5C3B ODAD4 P3H4 PLCD3 PLEKHH3 PLEKHM1 PPY PSMC3IP PSME3 PYY RAB5C RAMP2 RETREG3 RND2 RPL27 RUNDC1 RUNDC3A SLC25A39 SLC4A1 SOST SPATA32 SPPL2C STAT3 STAT5A STAT5B STH TMEM101 TMEM106A TMUB2 TUBG1 TUBG2 UBTF VAT1 VPS25 WNK4

Column: NIHMS393293-supplement-3.xls-total_set_Deletions-6p25_2
Genes (35): BPHL CDYL DUSP22 ECI2 EXOC2 F13A1 FAM217A FAM50B FARS2 FOXC1 FOXF2 FOXQ1 GMDS HUS1B IRF4 LY86 LYRM4 MYLK4 NQO2 NRN1 PPP1R3G PRP4K PSMG4 PXDC1 RIPK1 RPP40 RREB1 SERPINB1 SERPINB6 SERPINB9 SLC22A23 SSR1 TUBB2A TUBB2B WRNIP1

Column: NIHMS393293-supplement-3.xls-total_set_Deletions-10q26_3
Genes (36): ADAM8 ADGRA1 BNIP3 CALY CFAP46 CLRN3 CYP2E1 DPYSL4 EBF3 ECHS1 FOXI2 FRG2B FUOM GLRX3 INPP5A JAKMIP3 KNDC1 LRRC27 MGMT MKI67 MTG1 NKX6-2 NPS PAOX PPP2R2D PRAP1 PTPRE PWWP2B SPRN STK32C SYCE1 TCERG1L TUBGCP2 UTF1 VENTX ZNF511

Column: NIHMS393293-supplement-3.xls-total_set_Deletions-18q23
Genes (27): ADNP2 ATP9B CBLN2 CNDP1 CNDP2 CTDP1 CYB5A DIPK1C FBXO15 GALR1 HSBP1L1 KCNG2 MBP NETO1 NFATC1 PARD6G PTGR3 RBFA SALL3 SLC66A2 SMIM21 TIMM21 TSHZ1 TXNL4A ZNF236 ZNF407 ZNF516

Column: NIHMS393293-supplement-3.xls-total_set_Deletions-6q21
Genes (12): AFG1L ARMC2 CD164 CEP57L1 FOXO3 NR2E1 OSTM1 PPIL6 SCML4 SEC63 SESN1 SNX3

Column: NIHMS393293-supplement-3.xls-total_set_Deletions-7p22_3
Genes (39): ADAP1 AMZ1 AP5Z1 BRAT1 CARD11 CHLSN CHST12 COX19 CYP2W1 DNAAF5 EIF3B ELFN1 FAM20C FOXK1 GET4 GNA12 GPER1 GPR146 INTS1 IQCE LFNG MAD1L1 MAFK MICALL2 MMD2 MRM2 NUDT1 PAPOLB PDGFA PRKAR1B PSMG3 RADIL SDK1 SNX8 SUN1 TMEM184A TTYH3 UNCX ZFAND2A

Column: NIHMS393293-supplement-3.xls-total_set_Deletions-1p21_2
Genes (209): ABCA4 ABCD3 ADORA3 AGL AHCYL1 AKNAD1 ALG14 ALX3 AMIGO1 AMPD1 AMPD2 AMY2A AMY2B AP4B1 ARHGAP29 ATP1A1 ATP5PB ATXN7L2 BARHL2 BCAR3 BCAS2 BCL10 BCL2L15 BRDT BTBD8 C1orf146 C1orf162 C1orf52 CAPZA1 CASQ2 CCDC18 CCN1 CD2 CD53 CD58 CDC14A CDC7 CELSR2 CEPT1 CFAP276 CHI3L2 CHIA CIMAP3 CLCA1 CLCA2 CLCA4 CLCC1 CNN3 COL11A1 COL24A1 CSDE1 CSF1 CTBS CTTNBP2NL CYB561D1 DBT DCLRE1B DDAH1 DDX20 DENND2C DENND2D DIPK1A DNAI3 DNASE2B DNTTIP2 DPH5 DPYD DR1 DRAM2 EEIG2 ELAPOR1 EPHX4 EPS8L3 EVI5 EXTL2 F3 FNBP1L FNDC7 FRRS1 GBP1 GBP2 GBP3 GBP4 GBP5 GBP6 GBP7 GCLM GFI1 GLMN GNAI3 GNAT2 GNG5 GPR61 GPR88 GPSM2 GSTM1 GSTM2 GSTM3 GSTM4 GSTM5 GTF2B HENMT1 HFM1 HIPK1 HS2ST1 IGSF3 INKA2 KCNA10 KCNA2 KCNA3 KCNC4 KCND3 KYAT3 LAMTOR5 LMO4 LPAR3 LRIF1 LRIG2 LRRC39 LRRC8B LRRC8C LRRC8D MAB21L3 MAGI3 MCOLN2 MCOLN3 MOV10 MTF2 MYBPHL NBPF4 NBPF6 NGF NHLH2 NRAS NTNG1 ODF2L OLFM3 OLFML3 OVGP1 PALMD PHTF1 PKN2 PLPPR4 PLPPR5 PPM1J PRKACB PRMT6 PROK1 PRPF38B PSMA5 PSRC1 PTBP2 PTPN22 RAP1A RBM15 RBMXL1 RHOC RNPC3 RPAP2 RPF1 RPL5 RSBN1 RTCA RWDD3 S1PR1 SAMD13 SASS6 SH3GLB1 SIKE1 SLC16A1 SLC16A4 SLC22A15 SLC25A24 SLC30A7 SLC35A3 SLC44A3 SLC6A17 SLC71A1 SNX7 SORT1 SPATA1 SSX2IP ST7L STRIP1 STXBP3 SYCP1 SYDE2 SYPL2 SYT6 TAF13 TAFA3 TGFBR3 TLCD4 TMED5 TMEM167B TRIM33 TRMT13 TSHB TSPAN2 UBL4B VANGL1 VAV3 VCAM1 WDR47 WDR77 WNT2B ZNF326 ZNF644 ZNHIT6

Column: NIHMS393293-supplement-3.xls-total_set_Deletions-12q24_33
Genes (129): AACS ABCB9 ACADS ADGRD1 ANAPC5 ANKLE2 ARL6IP4 ATP6V0A2 B3GNT4 BCL7A BICDL1 BRI3BP C12orf43 CABP1 CAMKK2 CCDC60 CCDC62 CCDC92 CDK2AP1 CFAP251 CHFR CIT CLIP1 COQ5 COX6A1 DDX51 DDX55 DENR DHX37 DIABLO DNAH10 DYNLL1 EIF2B1 EP400 FBRSL1 FZD10 GALNT9 GATC GCN1 GLT1D1 GOLGA3 GTF2H3 HCAR1 HCAR2 HCAR3 HIP1R HNF1A HPD HSPB8 IL31 KDM2B KMT5A KNTC1 LRRC43 MLEC MLXIP MMP17 MORN3 MPHOSPH9 MSI1 MTRFR NCOR2 NOC4L OASL OGFOD2 ORAI1 P2RX2 P2RX4 P2RX7 PEBP1 PGAM5 PITPNM2 PIWIL1 PLA2G1B POLE POP5 PRKAB1 PSMD9 PUS1 PXMP2 PXN RAB35 RAN RFC5 RFLNA RHOF RILPL1 RILPL2 RIMBP2 RNF10 RNF34 RPLP0 RSRC2 SBNO1 SCARB1 SETD1B SFSWAP SIRT4 SLC15A4 SNRNP35 SPPL3 SRRM4 SRSF9 STX2 SUDS3 TAOK3 TCTN2 TMED2 TMEM120B TMEM132B TMEM132C TMEM132D TMEM233 TRIAP1 UBC ULK1 UNC119B VPS33A VPS37B VSIG10 WSB2 ZCCHC8 ZNF10 ZNF140 ZNF26 ZNF268 ZNF605 ZNF664 ZNF84

Column: NIHMS393293-supplement-3.xls-total_set_Deletions-20p13
Genes (18): C20orf96 CSNK2A1 DEFB125 DEFB126 DEFB127 DEFB128 DEFB129 DEFB132 NRSN2 RBCK1 SCRT2 SLC52A3 SOX12 SRXN1 TBC1D20 TCF15 TRIB3 ZCCHC3

Column: NIHMS393293-supplement-3.xls-total_set_Deletions-15q21_1
Genes (150): AFG2B AP4E1 ATP8B4 B2M BAHD1 BCL2L10 BLOC1S6 BMF BUB1B C15orf62 CAPN3 CATSPER2 CCDC32 CCDC9B CCNDBP1 CDAN1 CDIN1 CEP152 CHAC1 CHST14 CKMT1A CKMT1B COPS2 COXFA4L3 CTDSPL2 CTXN2 CYP19A1 DISP2 DLL4 DMXL2 DNAJC17 DPH6 DTWD1 DUOX1 DUOX2 DUOXA1 DUOXA2 DUT EHD4 EID1 EIF2AK4 EIF3J ELL3 EPB42 EXD1 FAM227B FBN1 FGF7 FRMD5 FSIP1 GABPB1 GALK2 GANC GATM GCHFR GLDN GNB5 GOLM2 GPR176 HAUS2 HDC HYPK INO80 ITPKA IVD JMJD7-PLA2G4B KNL1 KNSTRN LCMT2 LEO1 LRRC57 LTK LYSMD2 MAP1A MAPDA MAPK6 MAPKBP1 MEIS2 MFAP1 MGA MYEF2 NDUFAF1 NUSAP1 OIP5 PAK6 PATL2 PDIA3 PHGR1 PLA2G4D PLA2G4E PLA2G4F PLCB2 PPIP5K1 PPP1R14D RAD51 RASGRP1 RHOV RMDN3 RPAP1 RPUSD2 RTF1 SCG3 SECISBP2L SEMA6D SERF2 SERINC4 SHC4 SHF SLC12A1 SLC24A5 SLC27A2 SLC28A2 SLC30A4 SNAP23 SORD SPG11 SPINT1 SPPL2A SPRED1 SPTBN5 SQOR SRP14 STRC TERB2 TGM5 TGM7 THBS1 TIPE3 TMCO5A TMEM62 TMEM87A TMOD2 TMOD3 TP53BP1 TRIM69 TRPM7 TSLIG3B TTBK2 TUBGCP4 TYRO3 UBR1 USP50 USP8 VPS18 VPS39 WDR76 ZFYVE19 ZNF106 ZNF770 ZSCAN29

Column: NIHMS393293-supplement-3.xls-total_set_Deletions-12p13_2
Genes (63): APOLD1 ARHGDIB ART4 ATF7IP BCL2L14 BORCS5 C12orf60 CDKN1B CREBL2 DDX47 DERA DUSP16 EMP1 EPS8 ERP27 ETV6 FAM234B GPR19 GPRC5A GPRC5D GRIN2B GSG1 GUCY2C H2AJ H4C16 HEBP1 LMO3 LRP6 MAGOHB MANSC1 MGP MGST1 PDE6H PLBD1 PRB1 PRB2 PRB3 PRB4 PRH1 PRH2 PRR4 PTPRO RERG RERGL SMCO3 STRAP STYK1 TAS2R10 TAS2R13 TAS2R14 TAS2R19 TAS2R20 TAS2R30 TAS2R31 TAS2R42 TAS2R43 TAS2R46 TAS2R50 TAS2R7 TAS2R8 TAS2R9 WBP11 YBX3

Column: NIHMS393293-supplement-3.xls-total_set_Deletions-2q22_3
Genes (86): ACMSD ACVR2A AMER3 AMMECR1L ANKRD30BL ARHGAP15 ARHGEF4 ARL5A ARL6IP6 BIN1 CACNB4 CCDC74A CCDC74B CCNT2 CNTNAP5 CXCR4 CYP27C1 DARS1 EPC2 ERCC3 FAM168B FMNL2 GALNT13 GPR148 GPR17 GPR39 GYPC HNMT HS6ST1 IMP4 IWS1 KCNJ3 KIF5C KYNU LCT LIMS2 LRP1B LYPD1 LYPD6 LYPD6B MAP3K19 MAP3K2 MBD5 MCM6 MGAT5 MMADHC MYO7B MZT2A MZT2B NCKAP5 NEB NMI NR4A2 NXPH2 ORC4 PLEKHB2 POLR2D POTEE POTEF PROC PRPF40A PTPN18 QTMAN R3HDM1 RAB3GAP1 RAB6C RBM43 RIF1 RND3 RPRM SAP130 SFT2D3 SMPD4 SPOPL STAM2 THSD7B TMEM163 TNFAIP6 TUBA3D TUBA3E UBXN4 UGGT1 VMA22 WDR33 ZEB2 ZRANB3

Column: NIHMS393293-supplement-3.xls-total_set_Deletions-17q12
Genes (25): AP2B1 ASIC2 CCL1 CCL11 CCL13 CCL2 CCL7 CCL8 CCT6B FNDC8 LIG3 NLE1 PEX12 RAD51D RASL10B RFFL SLFN11 SLFN12 SLFN12L SLFN13 SLFN14 SLFN5 TMEM132E UNC45B ZNF830

Column: NIHMS393293-supplement-3.xls-total_set_Deletions-11q13_1
Genes (73): ARL2 ATG2A BAD BATF2 CAPN1 CATSPERZ CCDC85B CCDC88B CDC42BPG CDC42EP2 CDCA5 CFL1 CTSW DNAJC4 DPF2 EFEMP2 EHBP1L1 EHD1 ESRRA FAM89B FAU FERMT3 FIBP FKBP2 FOSL1 FRMD8 GPHA2 GPR137 KAT5 KCNK4 KCNK7 LTBP3 MAJIN MAP3K11 MAP4K2 MEN1 MRPL49 MUS81 NAALADL1 NRXN2 NUDT22 OVOL1 PCNX3 PLCB3 POLA2 PPP1R14B PPP2R5B PRDX5 PYGM RASGRP2 RELA RNASEH2C RPS6KA4 SAC3D1 SCYL1 SF1 SIPA1 SLC22A11 SLC22A12 SLC25A45 SNX15 SNX32 SPDYC STIP1 SYVN1 TIGD3 TM7SF2 TRMT112 TRPT1 VEGFB ZFPL1 ZNHIT2 ZNRD2

Column: NIHMS393293-supplement-3.xls-total_set_Deletions-3p12_3
Genes (112): ABHD6 ACOX2 ACTR8 ADAMTS9 ALAS1 APPL1 ARF4 ARHGEF3 ARL6IP5 ASB14 ATXN7 BAP1 C3orf38 C3orf49 CACNA1D CACNA2D3 CADM2 CADPS CCDC66 CEP15 CFAP20DC CGGBP1 CHDH CHMP2B CNTN3 DCP1A DENND6A DNAH1 DNAH12 DNASE1L3 EIF4E3 EOGT ERC2 FAM107A FAM3D FEZF2 FHIT FLNB FOXP1 FRG2C FRMD4B GBE1 GLT8D1 GLYCTK GNL3 GPR27 GXYLT2 HESX1 HTR1F IL17RB IL17RD ITIH1 ITIH3 ITIH4 KBTBD8 KCTD6 LMOD3 LRIG1 LRTM1 MAGI1 MITF MUSTN1 NEK4 NISCH NT5DC2 PBRM1 PDE12 PDHB PDZRN3 PHF7 POU1F1 PPM1M PPP4R2 PRICKLE2 PRKCD PROK2 PSMD6 PTPRG PXK RFT1 ROBO1 ROBO2 RPP14 RYBP SELENOK SEMA3G SFMBT1 SHQ1 SLC25A26 SLMAP SNTN SPATA12 SPCS1 STAB1 STIMATE SUCLG2 SYNPR TAFA1 TAFA4 TASOR THOC7 TKT TLR9 TMF1 TNNC1 TWF2 UBA3 VGLL3 WDR82 WNT5A ZNF654 ZNF717

Column: NIHMS393293-supplement-3.xls-total_set_Deletions-8p21_2
Genes (79): ADAM28 ADAM7 ADAMDEC1 ADRA1A BIN3 BNIP3L C8orf58 CCAR2 CCDC25 CDCA2 CHMP7 CHRNA2 CLU DCTN6 DOCK5 DPYSL2 DUSP26 DUSP4 EBF2 EGR3 ELP3 ENTPD4 EPHX2 ESCO2 EXTL3 FBXO16 FZD3 GNRH1 GSR GTF2E2 HMBOX1 INTS9 KCTD9 KIF13B LEPROTL1 LOXL2 MAK16 MBOAT4 NEFL NEFM NKX2-6 NKX3-1 NRG1 NUGGC PBK PDLIM2 PEBP4 PIWIL2 PNMA2 PNOC POFUT3 PPP2CB PPP2R2A PPP3CC PTK2B PURG R3HCC1 RBPMS RHOBTB2 RNF122 SARAF SCARA3 SCARA5 SLC25A37 SLC39A14 SORBS3 STC1 STMN4 TEX15 TNFRSF10A TNFRSF10B TNFRSF10C TNFRSF10D TRIM35 TTI2 UBXN8 UNC5D WRN ZNF395

Column: NIHMS393293-supplement-3.xls-total_set_Deletions-22q11_1
Genes (408): A4GALT ACO2 ACR ADA2 ADM2 ADORA2A ADSL AIFM3 ALG12 ANKRD54 AP1B1 APOBEC3A APOBEC3B APOBEC3C APOBEC3D APOBEC3F APOBEC3G APOBEC3H APOL1 APOL2 APOL3 APOL4 APOL5 APOL6 ARFGAP3 ARHGAP8 ARSA ARVCF ASCC2 ASPHD2 ATF4 ATP5MGL ATP6V1E1 ATXN10 BAIAP2L2 BCL2L13 BCR BID BIK BPIFC BRD1 C1QTNF6 C22orf15 C22orf23 C22orf31 C22orf39 C22orf42 CABIN1 CABP7 CACNA1I CACNG2 CARD10 CASTOR1 CBX6 CBX7 CBY1 CCDC116 CCDC117 CCDC134 CCDC157 CCT8L2 CDC42EP1 CDC45 CDPF1 CECR2 CELSR1 CENPM CERK CHADL CHCHD10 CHEK2 CHKB CIMAP1B CIMIP4 CLDN5 CLTCL1 COMT CPT1B CRELD2 CRKL CRYBA4 CRYBB1 CRYBB2 CRYBB3 CSDC2 CSF2RB CSNK1E CYB5R3 CYP2D6 CYP2D7 CYTH4 DDT DDTL DDX17 DENND6B DEPDC5 DERL3 DESI1 DGCR2 DGCR6 DGCR6L DGCR8 DMC1 DNAJB7 DNAL4 DRG1 DRICH1 DUSP18 EFCAB6 EIF3D EIF3L EIF4ENIF1 ELFN2 EMID1 ENTHD1 EP300 ESS2 EWSR1 FBLN1 FBXO7 FOXRED2 GAB4 GAL3ST1 GALR3 GAS2L1 GCAT GGA1 GGT1 GGT5 GGTLC2 GNAZ GNB1L GRAMD4 GRAP2 GRK3 GSC2 GSTT1 GSTT4 GTPBP1 GTSE1 GUCD1 H1-0 HDAC10 HDHD5 HIC2 HIRA HMGXB4 HMOX1 HORMAD2 HPS4 HSCB IFT27 IGLL1 IL17RA IL17REL IL2RB INPP5J ISX JOSD1 KCNJ4 KCTD17 KDELR3 KIAA0930 KIAA1671 KLHDC7B KLHL22 KREMEN1 L3MBTL2 LARGE1 LGALS1 LGALS2 LHFPL7 LIF LIMK2 LMF2 LOC391322 LRRC75B LZTR1 MAFF MAPK1 MAPK11 MAPK12 MAPK8IP2 MB MCAT MCHR1 MCM5 MED15 MEI1 MFNG MGAT3 MICAL3 MICALL1 MIEF1 MIF MIOX MLC1 MMP11 MN1 MORC2 MOV10L1 MPPED1 MPST MRPL40 MRTFA MTFP1 MTMR3 MYH9 MYO18B NAGA NCAPH2 NCF4 NDUFA6 NEFH NF2 NFAM1 NIPSNAP1 NOL12 NPTXR NUP50 OR11H1 OSBP2 OSM P2RX6 PACSIN2 PANX2 PARVB PARVG PATZ1 PDGFB PDXP PES1 PEX26 PHETA2 PHF21B PHF5A PI4KA PICK1 PIK3IP1 PIM3 PISD PITPNB PIWIL3 PKDREJ PLA2G3 PLA2G6 PLXNB2 PMM1 PNPLA3 PNPLA5 POLDIP3 POLR2F POLR3H POTEH PPARA PPIL2 PPM1F PPP6R2 PRAME PRODH PRR14L PRR5 PRR5-ARHGAP8 PVALB RAB36 RABL2B RAC2 RANBP1 RANGAP1 RASD2 RASL10A RBFOX2 RBX1 RFPL1 RFPL2 RFPL3 RGL4 RHBDD3 RIBC2 RIMBP3 RNF185 RNF215 RPL3 RPS19BP1 RRP7A RSPH14 RTCB RTL10 RTL6 RTN4R SACK1F SAMM50 SBF1 SCARF2 SCO2 SCUBE1 SDF2L1 SEC14L2 SEC14L3 SEC14L4 SELENOM SELENOO SERHL2 SERPIND1 SEZ6L SF3A1 SFI1 SGSM1 SGSM3 SH3BP1 SHANK3 SHISAL1 SIRAL2 SLC16A8 SLC25A1 SLC25A17 SLC25A18 SLC2A11 SLC35E4 SLC5A1 SLC5A4 SLC7A4 SMARCB1 SMC1B SMDT1 SMTN SNAP29 SNRPD3 SNU13 SOX10 SPECC1L SREBF2 SRRD SSTR3 ST13 SULT4A1 SUN2 SUSD2 SYCE3 SYN3 SYNGR1 TAB1 TAFA5 TANGO2 TBC1D10A TBC1D22A TBX1 TCF20 TCN2 TEF TFIP11 THAP7 THOC5 TIMP3 TMEM121B TMEM184B TMPRSS6 TNFRSF13C TNRC6B TOB2 TOM1 TOMM22 TOP3B TPST2 TRABD TRIOBP TRMT2A TRMU TSPO TSSK2 TST TTC28 TTC38 TTLL1 TTLL12 TTLL8 TUBA8 TUBGCP6 TUG1 TXN2 TXNRD2 TYMP UBE2L3 UFD1 UPB1 UPK3A UQCR10 USP18 VPREB1 VPREB3 WBP2NL WNT7B XBP1 XKR3 XPNPEP3 XRCC6 YDJC YPEL1 YWHAH ZBED4 ZC3H7B ZDHHC8 ZMAT5 ZNF280A ZNF280B ZNF70 ZNF74 ZNRF3

Column: NIHMS393293-supplement-3.xls-total_set_Deletions-17p13_3
Genes (27): ABR CRK DOC2B GEMIN4 GLOD4 INPP5K LIAT1 MRM3 MYO1C NXN PITPNA PRPF8 RFLNB RILP RPA1 RPH3AL SCARF1 SERPINF1 SERPINF2 SLC43A2 SMYD4 TIMM22 TLCD3A TRARG1 VPS53 WDR81 YWHAE

Column: NIHMS393293-supplement-3.xls-total_set_Deletions-2p25_1
Genes (143): ABHD1 ACP1 ADAM17 ADCY3 ADGRF3 ADI1 AGBL5 ALKAL2 ALLC APOB ASAP2 ASXL2 ATAD2B ATP6V1C2 ATRAID CAD CCDC121 CENPA CENPO CGREF1 CIB4 CIMIP2C CIMIP5 CMPK2 COLEC11 CPSF3 CYRIA CYS1 DDX1 DNAJC27 DNAJC5G DNMT3A DPYSL5 DRC1 DTNB E2F6 EFR3B EIF2B4 EIPR1 EMILIN1 FAM110C FAM228A FKBP1B FNDC4 GCKR GDF7 GEN1 GPN1 GREB1 GRHL1 GTF3C2 HADHA HADHB HPCAL1 HS1BP3 IAH1 ID2 IFT172 ITGB1BP1 ITSN2 KCNF1 KCNK3 KCNS3 KHK KIDINS220 KIF3C KLF11 KLHL29 KRTCAP3 LAPTM4A LDAH LPIN1 LRATD1 MAPRE3 MATN3 MBOAT2 MFSD2B MPV17 MSGN1 MYCN MYT1L NBAS NCOA1 NOL10 NRBP1 NT5C1B NTSR2 ODC1 OSR1 OST4 OTOF PDIA6 PFN4 POMC PPM1G PREB PRR30 PTRHD1 PUM2 PXDN RAB10 RAD51AP2 RDH14 RHOB RNASEH1 RNF144A ROCK2 RPS7 RRM2 RSAD2 SDC1 SELENOI SF3B6 SH3YL1 SLC30A3 SLC35F6 SLC4A1AP SLC5A6 SLC66A3 SMC6 SNTG2 SNX17 SOX11 SPATA31H1 SUPT7L TAF1B TCF23 TMEM18 TMEM214 TP53I3 TPO TRAPPC12 TRIB2 TRIM54 TTC32 UBXN2A UCN VSNL1 WDCP WDR35 YWHAQ ZNF512 ZNF513

Column: NIHMS393293-supplement-3.xls-total_set_Deletions-6q14_3
Genes (111): ADGRB3 AKIRIN2 ANKRD6 ASCC3 B3GAT2 BACH2 BCKDHB C6orf163 CASP8AP2 CCNC CD109 CDC50A CEP162 CFAP206 CGA CGAS CNR1 COL12A1 COL19A1 COL9A1 COQ3 COX7A2 CYB5R4 DDX43 DOP1A DPPA5 EEF1A1 ELOVL4 EPHA7 EYS FAM135A FAXC FBXL4 FHL5 FILIP1 FUT9 GABRR1 GABRR2 GJA10 GJB7 GPR63 GRIK2 HACE1 HMGN3 HTR1B HTR1E IBTK IMPG1 IRAK1BP1 KCNQ5 KHDC1 KHDC1L KHDC3L KHDRBS2 KLHL32 LCA5 LGSN LMBRD1 LYRM2 MANEA MAP3K7 MCHR2 MDN1 ME1 MMS22L MRAP2 MTO1 MYO6 NDUFAF4 NT5E OGFRL1 OOEP ORC3 PGM3 PHF3 PHIP PM20D2 PNISR PNRC1 POU3F2 PRDM13 PRSS35 PTP4A1 RARS2 RIMS1 RIPPLY2 RNGTT RRAGD RWDD2A SDHAF4 SENP6 SH3BGRL2 SIM1 SLC17A5 SLC35A1 SMAP1 SMIM8 SNAP91 SNX14 SPACA1 SRSF12 SYNCRIP TBX18 TENT5A TPBG TTK UBE2J1 UBE3D UFL1 USP45 ZNF292

Column: NIHMS393293-supplement-3.xls-total_set_Deletions-16q24_2
Genes (47): ACSF3 ANKRD11 APRT BANP CA5A CBFA2T3 CDH15 CDK10 CDT1 CHMP1A CPNE7 CTU2 CYBA DBNDD1 DEF8 DPEP1 DRC4 FANCA FBXO31 GALNS IL17C JPH3 KLHDC4 MAP1LC3B MC1R MVD PABPN1L PIEZO1 PRDM7 RNF166 RPL13 SLC7A5 SNAI3 SPATA2L SPATA33 SPG7 SPIRE2 TCF25 TRAPPC2L TUBB3 VPS9D1 ZC3H18 ZCCHC14 ZFPM1 ZNF276 ZNF469 ZNF778

Column: NIHMS393293-supplement-3.xls-total_set_Deletions-19q13_32
Genes (132): AP2S1 ARHGAP35 BAX BBC3 BCAT2 BICRA BSPH1 C19orf73 C5AR1 C5AR2 CA11 CABP5 CALM3 CARD8 CCDC61 CCDC8 CCDC9 CD37 CGB1 CGB2 CGB5 CGB7 CGB8 CKM CRX CYTH2 DACT3 DBP DHDH DHX34 DKKL1 DMPK DMWD EHD2 ELSPBP1 EML2 EMP3 ERCC1 ERCC2 FBXO46 FGF21 FKRP FOSB FOXA3 FTL FUT1 FUT2 GIPR GNG8 GPR4 GRIN2D GRWD1 GYS1 HIF3A HRC HSD17B14 IGFL1 IGFL2 IGFL3 IGFL4 INAFM1 IRF2BP1 IZUMO1 KASH5 KCNA7 KCNJ14 KDELR1 KLC3 KPTN LHB LIG1 LIN7B LMTK3 MAMSTR MEIS3 MYPOP NANOS2 NAPA NOP53 NOVA2 NPAS1 NTF4 NTN5 NUCB1 ODAD1 OPA3 PGLYRP1 PLA2G4C PLEKHA4 PNMA8A PNMA8B POLR1G PPFIA3 PPM1N PPP1R13L PPP1R15A PPP5C PRKD2 PTGIR PTH2 QPCTL RASIP1 RPL18 RSPH6A RTN2 RUVBL2 SACK1E SAE1 SELENOW SIX5 SLC1A5 SLC6A16 SLC8A2 SNRNP70 SNRPD2 SPACA4 SPHK2 STRN4 SULT2A1 SULT2B1 SYMPK SYNGR4 TEAD2 TMEM143 TMEM160 TPRX1 TRPM4 TULP2 VASP ZC3H4 ZNF114 ZNF541

Column: NIHMS393293-supplement-3.xls-total_set_Deletions-4p16_3
Genes (20): ATP5ME CPLX1 DGKQ FGFRL1 GAK IDUA MYL5 PCGF3 PDE6B PIGG RNF212 SLC26A1 SLC49A3 SPON2 TMEM175 ZNF141 ZNF595 ZNF718 ZNF721 ZNF732

Column: NIHMS393293-supplement-3.xls-total_set_Deletions-8q24_3
Genes (107): ADCK5 ADGRB1 AGO2 ARC ARHGAP39 BOP1 C8orf33 CATSPERQ CCN4 CHRAC1 COL22A1 COMMD5 CPSF1 CYC1 CYP11B1 CYP11B2 DENND3 DGAT1 DNAAF11 EEF1D EFR3A EPPK1 EXOSC4 FAM135B FBXL6 FOXH1 GFUS GLI4 GML GPAA1 GPIHBP1 GPR20 GPT GRINA GSDMD HHLA1 HSF1 JRK KCNK9 KCNQ3 KHDRBS3 KIFC2 LRRC14 LRRC24 LY6D LY6E LY6H LY6K LYNX1 LYPD2 MAF1 MAFA MAPK15 MROH1 MROH6 NAPRT NDRG1 NRBP2 OC90 OPLAH PARP10 PHF20L1 PLEC PPP1R16A PSCA PTK2 PTP4A3 PUF60 PYCR3 RECQL4 RHPN1 RPL8 SACK1H SCRIB SCRT1 SHARPIN SLA SLC33A2 SLC39A4 SLC45A4 SLC52A2 SLURP1 SPATC1 ST3GAL1 TG THEM6 TIGD5 TMEM71 TONSL TOP1MT TRAPPC9 TSNARE1 VPS28 WDR97 ZC3H3 ZFAT ZFP41 ZFTRAF1 ZNF16 ZNF250 ZNF251 ZNF34 ZNF517 ZNF623 ZNF696 ZNF7 ZNF707

Column: NIHMS393293-supplement-3.xls-Basal_deletions-19p13_3
Genes (72): ABCA7 ABHD17A ADAMTSL5 ADAT3 AP3D1 APC2 ARHGAP45 ARID3A ATP5F1D ATP8B3 AZU1 BSG BTBD2 C19orf25 C2CD4C CBARP CDC34 CFD CIMAP1D CIRBP CNN2 CSNK1G2 DAZAP1 EFNA2 ELANE FAM174C FGF22 FSTL3 GAMT GPX4 GRIN3B GZMM HCN2 IZUMO4 KISS1R KLF16 MADCAM1 MBD3 MED16 MEX3D MIDN MIER2 MISP MKNK2 MOB3A NDUFS7 ONECUT3 OR4F17 PALM PCSK4 PLK5 PLPP2 PLPPR3 POLR2E POLRMT PRTN3 PTBP1 R3HDM4 REEP6 REXO1 RNF126 RPS15 SBNO2 SCAMP4 SHC2 SPMAP2 STK11 TCF3 TMEM259 TPGS1 UQCR11 WDR18

Column: NIHMS393293-supplement-3.xls-Basal_deletions-1p36_13
Genes (251): AADACL3 AADACL4 ACAP3 ACOT7 ACTL8 ACTRT2 AGMAT AGRN AGTRAP AJAP1 AKR7A2 AKR7A3 AKR7L ALDH4A1 ALPL ANGPTL7 ARHGEF10L ARHGEF16 ARHGEF19 ATAD3A ATAD3B ATAD3C ATP13A2 AURKAIP1 B3GALT6 C1QTNF12 C1orf159 C1orf174 CA6 CALML6 CAMK2N1 CAMTA1 CAPZB CASP9 CASZ1 CCDC27 CCNL2 CDA CDK11A CDK11B CELA2A CELA2B CEP104 CFAP107 CFAP74 CHD5 CIROZ CLCN6 CLCNKA CLCNKB CLSTN1 CORT CPLANE2 CPTP CROCC CTNNBIP1 CTRC DDI2 DDOST DFFA DFFB DHRS3 DISP3 DNAJC11 DNAJC16 DRAXIN DVL1 ECE1 EFHD2 EIF4G3 EMC1 ENO1 EPHA2 ERRFI1 ESPN EXOSC10 FAAP20 FAM131C FAM43B FBLIM1 FBXO2 FBXO42 FBXO44 FBXO6 FHAD1 GABRD GNB1 GPR153 GPR157 H6PD HES2 HES3 HES4 HES5 HNRNPCL1 HP1BP3 HSPB7 HTR6 ICMT IFFO2 IGSF21 INTS11 ISG15 KAZN KCNAB2 KIAA2013 KIF17 KIF1B KLHDC7A KLHL17 KLHL21 LDLRAD2 LRRC47 LZIC MAD2L2 MASP2 MEGF6 MFAP2 MFN2 MIB2 MICOS10 MIIP MMEL1 MMP23B MORN1 MRPL20 MRTO4 MTHFR MTOR MUL1 MXRA8 NADK NBL1 NBPF1 NBPF3 NECAP2 NMNAT1 NOC2L NOL9 NPHP4 NPPA NPPB OR4F5 OTUD3 PADI1 PADI2 PADI3 PADI4 PADI6 PANK4 PARK7 PAX7 PDPN PER3 PERM1 PEX10 PEX14 PGD PHF13 PIK3CD PINK1 PLA2G2A PLA2G2C PLA2G2D PLA2G2E PLA2G2F PLA2G5 PLCH2 PLEKHG5 PLEKHM2 PLEKHN1 PLOD1 PRAMEF1 PRAMEF10 PRAMEF11 PRAMEF12 PRAMEF13 PRAMEF17 PRAMEF2 PRAMEF22 PRAMEF4 PRAMEF6 PRDM16 PRDM2 PRKCZ PRXL2B PUSL1 RAP1GAP RBP7 RCC2 RER1 RERE RNF186 RNF207 RPL22 SAMD11 SCNN1D SDF4 SDHB SH2D5 SKI SLC25A33 SLC25A34 SLC2A5 SLC2A7 SLC45A1 SLC66A1 SPATA21 SPEN SPSB1 SRARP SRM SSU72 SZRD1 TARDBP TAS1R1 TAS1R2 TAS1R3 THAP3 TMCO4 TMEM201 TMEM240 TMEM278 TMEM51 TMEM52 TMEM82 TNFRSF14 TNFRSF18 TNFRSF1B TNFRSF25 TNFRSF4 TNFRSF8 TNFRSF9 TP73 TPRG1L TTLL10 UBE2J2 UBE4B UBIAD1 UBR4 UBXN10 UQCRHL USP48 UTS2 VAMP3 VPS13D VWA1 VWA5B1 WRAP73 ZBTB17 ZBTB48

Column: NIHMS393293-supplement-3.xls-Basal_deletions-4q34_3
Genes (21): AGA ASB5 CASP3 CDKN2AIP CENPU CLDN22 DCTD ENPP6 GPM6A ING2 IRF2 NEIL3 PRIMPOL RWDD4 SPATA4 SPCS3 STOX2 TRAPPC11 VEGFC WDR17 WWC2

Column: NIHMS393293-supplement-3.xls-Basal_deletions-15q14
Genes (76): ACTC1 AQR AVEN BAHD1 BMF BUB1B C15orf62 CAPN3 CCDC32 CCDC9B CDIN1 CHAC1 CHRM5 CHST14 DISP2 DLL4 DNAJC17 DPH6 EHD4 EIF2AK4 EMC4 EMC7 EXD1 FSIP1 GANC GCHFR GJD2 GOLGA8A GOLGA8B GPR176 INO80 ITPKA IVD JMJD7-PLA2G4B KATNBL1 KNL1 KNSTRN LPCAT4 LTK MAPKBP1 MEIS2 MGA NDUFAF1 NOP10 NUSAP1 NUTM1 OIP5 PAK6 PGBD4 PHGR1 PLA2G4D PLA2G4E PLA2G4F PLCB2 PPP1R14D RAD51 RASGRP1 RHOV RMDN3 RPAP1 RPUSD2 RTF1 SLC12A6 SPINT1 SPRED1 SPTBN5 SRP14 THBS1 TMCO5A TMEM87A TSLIG3B TYRO3 VPS18 VPS39 ZFYVE19 ZNF770

Column: NIHMS393293-supplement-3.xls-Basal_deletions-3p21_31
Genes (223): ABHD14A ABHD14B ABHD5 ABHD6 ACOX2 ACTR8 ACY1 ALAS1 ALS2CL AMIGO3 AMT APEH APPL1 ARF4 ARHGEF3 ARIH2 ASB14 ATRIP BAP1 BSN C3orf18 C3orf62 CACNA1D CACNA2D2 CACNA2D3 CADPS CAMKV CAMP CCDC12 CCDC51 CCDC66 CCDC71 CCR1 CCR2 CCR3 CCR5 CCR9 CCRL2 CDC25A CDCP1 CDHR4 CELSR3 CEP15 CFAP20DC CHDH CISH CLEC3B COL7A1 CRIPTO CSPG5 CXCR6 CYB561D2 DAG1 DALRD3 DCAF1 DCP1A DENND6A DHX30 DNAH1 DNAH12 DNASE1L3 DOCK3 DUSP7 ELP6 ERC2 EXOSC7 FAM107A FAM3D FBXW12 FEZF2 FHIT FLNB FYCO1 GLT8D1 GLYCTK GMPPB GNAI2 GNAT1 GNL3 GPR62 GPX1 GRM2 HEMK1 HESX1 HYAL1 HYAL2 HYAL3 IFRD2 IHO1 IL17RB IL17RD IMPDH2 INKA1 IP6K1 IP6K2 IQCF1 IQCF2 IQCF3 IQCF5 IQCF6 ITIH1 ITIH3 ITIH4 KCTD6 KIAA1143 KIF15 KIF9 KLHDC8B KLHL18 LAMB2 LARS2 LIMD1 LRRC2 LRTM1 LSMEM2 LTF LZTFL1 MANF MAP4 MAPKAPK3 MON1A MST1 MST1R MUSTN1 MYL3 NBEAL2 NCKIPSD NDUFAF3 NEK4 NICN1 NISCH NME6 NPRL2 NT5DC2 P4HTM PARP3 PBRM1 PCBP4 PDE12 PDHB PFKFB4 PHF7 PLXNB1 POC1A PPM1M PRKAR2A PRKCD PRSS50 PTH1R PTPN23 PTPRG PXK QRICH1 RAD54L2 RASSF1 RBM15B RBM5 RBM6 RFT1 RHOA RNF123 RPL29 RPP14 RRP9 RTP3 SACM1L SCAP SELENOK SEMA3B SEMA3F SEMA3G SETD2 SFMBT1 SHISA5 SLC25A20 SLC26A6 SLC38A3 SLC6A20 SLMAP SMARCC1 SPATA12 SPCS1 SPINK8 STAB1 STIMATE TASOR TCAIM TCTA TEX264 TGM4 TKT TLR9 TMA7 TMEM115 TMEM158 TMEM42 TMEM89 TMIE TNNC1 TOPAZ1 TRAIP TREX1 TUSC2 TWF2 UBA7 UCN2 UQCRC1 USP19 USP4 WDR6 WDR82 WNT5A XCR1 ZDHHC3 ZKSCAN7 ZMYND10 ZNF197 ZNF35 ZNF445 ZNF501 ZNF502 ZNF589 ZNF660

Column: NIHMS393293-supplement-3.xls-Basal_deletions-2q37_3
Genes (58): ACKR3 AGXT ANKMY1 ANO7 AQP12A AQP12B ASB1 ASB18 ATG4B BOK CAPN10 COL6A3 COPS8 COPS9 D2HGDH DRC11 DTYMK DUSP28 ESPNL FARP2 GAL3ST2 GBX2 GPC1 GPR35 HDAC4 HDLBP HES6 IFT54 ILKAP ING5 KIF1A KLHL30 LRRFIP1 MAB21L4 MLPH MTERF4 NDUFA10 NEU4 OR6B2 OR6B3 OTOS PASK PDCD1 PER2 PPP1R7 PRLH PRR21 RAB17 RAMP1 RBM44 RNPEPL1 RTP5 SCLY SNED1 STK25 THAP4 TWIST2 UBE2F

Column: NIHMS393293-supplement-3.xls-Basal_deletions-18q23
Genes (38): ADNP2 ATP9B CBLN2 CCDC102B CD226 CDH19 CDH7 CNDP1 CNDP2 CTDP1 CYB5A DIPK1C DOK6 DSEL FBXO15 GALR1 HMSD HSBP1L1 KCNG2 MBP NETO1 NFATC1 PARD6G PTGR3 RBFA RTTN SALL3 SERPINB8 SLC66A2 SMIM21 SOCS6 TIMM21 TMX3 TSHZ1 TXNL4A ZNF236 ZNF407 ZNF516

Column: NIHMS393293-supplement-3.xls-Basal_deletions-10q26_3
Genes (31): ADAM8 ADGRA1 BNIP3 CALY CFAP46 CYP2E1 DPYSL4 EBF3 ECHS1 FRG2B FUOM GLRX3 INPP5A JAKMIP3 KNDC1 LRRC27 MGMT MTG1 NKX6-2 PAOX PPP2R2D PRAP1 PWWP2B SPRN STK32C SYCE1 TCERG1L TUBGCP2 UTF1 VENTX ZNF511

Column: NIHMS393293-supplement-3.xls-Basal_deletions-6q25_3
Genes (260): ABRACL ACAT2 ADAT2 ADGB ADGRG6 AFDN AGPAT4 AHI1 AIG1 AKAP12 AKAP7 ALDH8A1 AMD1 ARFGEF3 ARG1 ARHGAP18 ARID1B ASF1A BCLAF1 C6orf118 C6orf120 C6orf58 CALHM4 CALHM5 CALHM6 CCDC170 CCDC28A CCN2 CCN6 CCR6 CDK19 CENPW CEP43 CEP85L CITED2 CLDN20 CLVS2 CNKSR3 COL10A1 CTAGE9 DACT2 DCBLD1 DCPH1 DLL1 DSE DYNLT1 DYNLT2 ECHDC1 ECT2L ENPP1 ENPP3 EPB41L2 EPM2A ERMARD ESR1 EYA4 EZR FABP7 FAM120B FAM162B FAM184A FAM229B FBXO30 FBXO5 FNDC1 FRK FRMD1 FUCA2 FYN GINM1 GJA1 GOPC GPR31 GPRC6A GRM1 GTF2H5 GTF3C6 HBS1L HDAC2 HDDC2 HEBP2 HECA HEY2 HINT3 HIVEP2 HS3ST5 HSF2 IFNGR1 IGF2R IL20RA IL22RA2 IPCEF1 IYD KATNA1 KIAA0408 KIF25 KPNA5 L3MBTL3 LAMA2 LAMA4 LATS1 LPA LRP11 LTV1 MAN1A1 MAP3K4 MAP3K5 MAP7 MARCKS MAS1 MCM9 MED23 MOXD1 MPC1 MRPL18 MTCL3 MTFR2 MTHFD1L MTRF1L MYB MYCT1 NCOA7 NHSL1 NKAIN2 NMBR NOX3 NT5DC1 NUP43 NUS1 OLIG3 OPRM1 OR2A4 PACRG PBOV1 PCMT1 PDCD2 PDE10A PDE7B PERP PEX3 PEX7 PHACTR2 PHF10 PKIB PLAGL1 PLEKHG1 PLG PLN PNLDC1 PPIL4 PPP1R14C PRKN PRR18 PSMB1 PTPRK QKI RAB32 RAET1E RAET1G RAET1L REPS1 REV3L RFPL4B RFX6 RGS17 RMND1 RNASET2 RNF146 RNF217 ROS1 RPF2 RPS12 RPS6KA2 RSPH3 RSPH4A RSPO3 RWDD1 SAMD3 SAMD5 SASH1 SCAF8 SERAC1 SERINC1 SF3B5 SFT2D1 SGK1 SHPRH SLC16A10 SLC18B1 SLC22A1 SLC22A16 SLC22A2 SLC22A3 SLC2A12 SLC35D3 SLC35F1 SLC60A2 SMOC2 SMPDL3A SNX9 SOD2 STX11 STX7 STXBP5 SUMO4 SYNE1 SYNJ2 SYTL3 TAAR1 TAAR2 TAAR5 TAAR6 TAAR8 TAAR9 TAB2 TAGAP TBC1D32 TBP TBPL1 TBXT TCF21 TCP1 TFB1M THBS2 THEMIS TIAM2 TMEM181 TMEM200A TMEM242 TMEM244 TNFAIP3 TPD52L1 TRAF3IP2 TRAPPC3L TRDN TRMT11 TSPYL1 TSPYL4 TTLL2 TUBE1 TULP4 TXLNB ULBP1 ULBP2 ULBP3 UNC93A UST UTRN VGLL2 VIP VNN1 VNN2 VTA1 WDR27 WTAP ZBTB2 ZC2HC1B ZC3H12D ZDHHC14 ZUP1
